Paper: PMC9795004
Source: Rummagene, which extracts columns of genes from supplementary tables. Genes are given as human symbols even where the study used another organism, and not in the table's order.

Column: Table2.XLSX-Sheet1-TCGA
Caption: Click here for additional data file
Genes (31): CTLA4, CD27, CD86, EDA, TNFRSF10C, TNFRSF13C, VTCN1, TNFRSF8, TNFRSF4, TNFRSF21, FAS, FASLG, EDAR, TNFSF13B, EDA2R, TNFRSF18, LTBR, TMIGD2, PDCD1LG2, ICOS, ICOSLG, TNFRSF12A, TNFRSF1B, TNFRSF17, LTB, RELT, LTA, CD274, PDCD1, TNFSF15, TNFRSF14

Column: Table2.XLSX-Sheet1-Unnamed_1
Caption: Click here for additional data file
Genes (24): TNFSF8, LTB, TNFRSF8, TMIGD2, TNFRSF17, ICOS, TNFRSF9, CD28, TNFRSF14, CD40LG, PDCD1LG2, PDCD1, CD27, FASLG, TNFSF4, CD80, LTA, FAS, TNFSF14, CTLA4, TNFRSF4, TNFRSF1B, CD86, TNFSF13B

Column: Table2.XLSX-Sheet1-GSE73403
Caption: Click here for additional data file
Genes (11): TNFSF13B, TNFRSF17, TNFRSF14, FAS, TNFRSF1B, CD28, TNFRSF11B, CD40, CD70, VTCN1, CD80

Column: Table2.XLSX-Sheet1-Unnamed_3
Caption: Click here for additional data file
Genes (43): TNFRSF1A, TNFSF13B, TNFRSF13C, PDCD1, FASLG, CTLA4, ICOS, TNFSF9, PDCD1LG2, FAS, CD80, TNFRSF14, TNFSF11, CD27, TNFRSF1B, TNFRSF4, TNF, LTB, TNFSF4, TNFRSF9, CD86, TNFRSF11B, TNFRSF17, TNFSF14, TNFRSF10A, CD28, CD70, CD40, RELT, TNFRSF21, VTCN1, NGFR, TNFSF13, TNFRSF8, LTBR, TNFRSF12A, TNFRSF10D, TNFRSF18, TNFRSF10C, TNFSF8, TNFRSF10B, EDAR, EDA

Column: Table1.DOCX-0-Symbol
Caption: Click here for additional data file
Genes (49): CD86, NGFR, CD276, TNF, CD274, TNFRSF12A, TNFRSF25, LTA, EDA2R, TNFRSF13B, TNFRSF11A, PDCD1, TNFRSF18, EDAR, CD28, ICOSLG, TNFRSF4, TNFRSF19, FAS, TNFRSF6B, TNFRSF13C, CD27, TNFRSF10B, TNFRSF10A, TNFRSF10D, TNFRSF1A, ICOS, PDCD1LG2, CTLA4, TMIGD2, TNFRSF9, TNFRSF11B, RELT, LTBR, TNFRSF21, CD40LG, CD40, EDA, HHLA2, LTB, VTCN1, TNFRSF1B, TNFRSF17, TNFRSF14, CD70, TNFRSF10C, TNFRSF8, FASLG, CD80
